Paper: PMC12849670
Source: Rummagene, which extracts columns of genes from supplementary tables. Genes are given as human symbols even where the study used another organism, and not in the table's order.

Column: 13018_2025_6571_MOESM1_ESM.docx-0-Gene
Genes (8): MPV17, MMP3, DDIT4, SDC1, GAPDH, MMP9, FER, APOD

Column: 13018_2025_6571_MOESM4_ESM.csv--Tag
Genes (1369): WIZ, WIF1, TMEM106C, AMELX, FGF9, SCG2, IGFBP3, CLDN8, CACTIN, SRSF7, AOC3, SEC31B, EMID1, CBR1, KLHL25, TGFB1, F2, MYOD1, IRS2, ORC1, TDG, DEFB1, MYC, CD3D, LSM4, SLN, FGFR1, NKG7, TLE1, CYP27A1, HINT1, BGN, RPS4X, GPR19, IMPG1, EFEMP2, EPHB4, DSG2, PDE4D, APOE, CXCL6, HLA-A, ACOT7, NREP, TREH, S100A9, ZIC3, RAB40AL, ITGA5, SOS1, HLA-DQB1, BCHE, DOC2A, BRD4, RELA, USH2A, USP9Y, RALGDS, ST8SIA1, MTUS2, RBM25, NKTR, POLR2G, MX2, ZZEF1, AKR1A1, MAFK, CTR9, ELOB, PTAFR, IL7, SIRPB1, CA2, SAMD14, SRSF3, PPBP, MAP3K14, FOXO4, CD96, AMPD1, SBNO2, ABCB11, DNAJC3, ARHGAP11A, ID3, WDR43, TTC9, IL1R1, APOBEC3C, RANBP9, SELENBP1, AFF1, EXPH5, ZFP36L1, EIF4G1, SEMA6A, MACF1, CGREF1, IFI6, TXNL4A, CCL18, CYP2C18, TWIST1, ATP6V0B, CSF3, NAP1L3, TSPAN1, DCAF4, FSCN2, MGAT1, SYNGR2, SLC1A6, DMBT1, RAG1, COL8A1, ATP5MJ, ALPL, VEZF1, SFRP4, PPP2R5B, CCR8, CXCL12, MAGEB3, NEK2, PGLYRP1, CX3CR1, CD2, HK2, MYH11, STK3, OLR1, CHD1, RPE65, RIT2, KCNK2, TRIM44, TFRC, MAGEA1, MPZL2, TPPP, COL1A1, SUN2, MAL, CCL25, CYP4F12, NME3, OLFML2B, CFB, LY6E, ZBTB16, S100A3, LST1, PGAP2, TSPAN8, CDC42, SLC19A2, HSP90AB1, TRAF3IP3, SPTA1, FGL1, HIPK1, CSN1S1, DOCK2, MFAP4, SPAG8, HNMT, HTR4, GDF10, MAN1C1, PTGFR, MDM4, POLRMT, FSTL3, UTRN, CRIP1, GABBR2, SCEL, UQCRQ, HSD17B1, LDB2, HMX1, OR2J2, COLQ, PTGDS, IFI27, USP34, CREBZF, SI, SCG5, CHI3L2, ATP6V1B1, DUSP5, CD74, SLC18A2, L1CAM, CPM, ATPAF2, NAMPT, SIK1, BDNF, ZKSCAN4, SH3PXD2A, RYR2, MSR1, ENTPD4, JAG1, NAGPA, TOX, CLK1, LILRB4, RCVRN, ITGA4, ARHGEF15, SLC25A16, RTEL1, HOXA10, APLNR, INSR, IL2RA, DNPH1, PTP4A3, KANK3, WARS1, PTGDR2, ZFP36, ZNF185, DTX4, MARCO, CP, MARCKS, ACTN2, COL3A1, NEUROD1, ADORA3, SERTAD2, LDB3, UBC, CDH13, CAPG, MAT2A, PRDM1, PDC, CTRC, IL6ST, LHCGR, TRIM33, MAPK11, C22orf31, FOXM1, ST6GALNAC2, PFKFB1, ARHGEF16, DDX10, IFRD1, MXRA5, TADA2A, CPA1, KCND3, TPH1, NAT1, PFKFB3, IL15RA, DIMT1, ENPP2, DEPP1, SPATA2L, MEP1A, GAS2L1, GSTT1, STMN2, UGT2B4, RBP4, MYH6, ZNF195, SLC2A3, CCR5, SNRNP27, MYH2, TCTA, THY1, HSPA6, CD86, PAMR1, PPP1R15A, CYP2C19, PHIP, ATP6V0E2, CDC6, STRN3, MGST3, PTGER4, EPM2AIP1, MAPK8IP2, CNR1, CYP7A1, SLC15A1, ACVRL1, TNNI2, FBN2, TPX2, ZBTB20, NPR3, SAMD4A, MYL1, PRLR, TAOK2, BLNK, GATM, KRT6A, TMEM186, IGF2R, NOP16, WNT5A, ENC1, ACTA1, TRHR, OCA2, RTN2, UBE2H, NEDD8, PPP2R2A, SEMA3F, TIPARP, ASNS, KLRB1, NELL1, ESR2, RBM38, DPYS, SNX27, POLR2I, TENM4, EIF3B, SULF1, PKIA, KIF11, HSD17B8, ATP5ME, CSRP3, LTF, APLP1, CTRL, AQP5, DFFA, PIR, CD52, ITIH3, WNT4, CCL19, TRA2A, CCDC88C, HNF1A, SCML2, DHX30, F10, DIRAS3, GRM1, NPR1, TDP2, CASP10, LTB4R, NADK, JUN, TBKBP1, PTGS2, TMED3, GRIN2A, HPGDS, MED13L, CPB2, STXBP5L, SLC5A3, SOCS6, PRDX6, ITGB8, APCS, MAGED1, UNC93A, PICALM, GTF2H4, SERPINA6, GLS2, NEB, PCDH7, CACNA1S, DIO3, BTG2, SF3B1, CA3, IHH, FAP, MVK, CMKLR2, RALYL, CNTNAP2, TLR3, HSD17B3, SOCS1, IRGC, CFL1, DOCK9, SFI1, BTC, CADM3, H4C13, ADGRA3, RLF, CSF1R, OR7E24, KLK3, LPP, CD53, SERPINA3, SERPINF2, COG7, PIAS1, SIM1, IRF5, TRAIP, CCR2, CELF3, JAKMIP2, NAV3, PMVK, LIN37, BTK, CPVL, GREM1, CACNA1E, INPP4B, BRCA2, SYNE2, SPINK5, GAP43, CALCA, DDIT4, FGG, MAP3K8, SNRNP40, TAF1C, GADD45B, NRGN, MNAT1, FBLN5, HPD, LDLR, ACACB, FGB, TOP1, ARF4, HLA-DPA1, HNRNPD, NR4A2, SORBS3, TBX5, IL18R1, NID2, COL21A1, ARL4C, RAP2A, TXN, INHBB, ZNF135, HAO1, ADAM7, CTAG2, HINFP, DUSP1, HOXB2, S100A11, BCL6, CCN5, VCL, TYROBP, CRLF1, ABCG1, TNFSF10, ALCAM, PAWR, NUCLEOLIN, GRB14, NR5A2, OCLN, RGS13, CNOT9, RNASE2, PURA, MOK, CXCR2, KIF5C, PRKAR2B, HECTD4, SCARF1, FOSB, VEGFA, EDA, GPR4, XRCC2, RPL11, CD1B, SOCS3, SLC35D2, AQP9, LYRM9, MEST, VAMP8, CDO1, NPTX2, VSIG4, SHROOM2, NDUFB7, CHRNB1, HBB, RIMS1, CEBPA, JUNB, TUBB2B, EPB41L3, ARID5B, ZNRF4, SLC67A2, SLCO2B1, SH2B2, LRCH1, RNASE1, LDHA, TNFAIP3, TNN, AIRE, ABCC9, HLA-DMB, LRRC15, COMP, GCFC2, TMPRSS11D, ACP3, GRPR, ESRRG, CDH11, FOXA2, EIF5B, IL1R2, MYOM2, MYH7, HRG, SLC3A2, SRRM2, STC1, SLC5A1, ARR3, PTPRS, TRIM58, BARD1, ANO3, HPGD, IL3RA, ST18, FCER1G, CST6, AMPH, OTC, TRPM2, ABCC3, SFPQ, APOD, SULT1A1, ABCF1, ANKLE2, SNCG, EML1, KCND1, PLAAT3, NDUFAF3, PRKD2, SGCA, VSNL1, GZMA, KCNQ3, TLR2, TST, CTSC, HERPUD1, CD48, PHF2, ATF6, GPR65, WDR73, DNAJA1, ADCYAP1, GORASP1, SCRG1, MRC2, RPH3A, AVPR1B, PSMB10, IKBKG, ITM2B, KLHL4, KCNQ2, ATF3, HNF4G, MAD1L1, PLPPR4, ASB9, CD1E, GPC5, FOSL2, LIPC, NDUFS7, EIF1AY, RAB11FIP3, NDUFA7, HOXD1, CCT2, PLCB1, PYGM, NDN, SLC12A1, DOK2, RB1CC1, NLGN4Y, HLA-DMA, SLC67A1, THBS4, CD27, COLEC10, LOXL1, ETS2, KAZN, ST8SIA3, MAK16, RYBP, TNFAIP8, CTSO, KLF6, RPS4Y1, BAZ2A, ACSL1, NFKBIE, NEFL, S1PR1, PDX1, SORD, ISCA1, RBP3, ISG15, ZNF428, SV2B, TUT4, ACOX2, HNRNPA1, PPP1R16B, TNFRSF4, NRCAM, DBP, EPYC, CADPS, KCNC3, INPP5B, DPP6, PI15, SEMA3A, UBE2E3, SULT4A1, MYBPC1, REG1B, TMEM187, DCLK1, FKBP5, ADNP2, MBL2, ABCA5, CRHBP, PNRC1, MAP2, SRSF5, AHR, DPYSL2, CBLB, CCR9, NDP, PPFIA2, EPHB1, NFATC2IP, TOX3, CPEB3, SPAG9, FKBP2, TNNI1, FER, CDC25C, CKM, PECAM1, MPV17, ABO, SDC1, HTR2B, NDC80, NTF3, DDX3X, GAMT, ARHGAP45, LAMA1, COL1A2, GALNT2, C17orf75, WASL, IL13RA2, BPTF, MTA1, KAZALD1, ADCY1, NPAS1, MEOX2, KDM5D, C7, P2RX6, HLA-DRA, PRSS22, MYL7, PACRG, CPA3, PPP1R12A, C1QB, PTPRH, GFRA1, POLR2L, PPL, RGS4, TNC, AK1, LCK, C8A, JUND, IFIT1, PIK3C2A, SUPT5H, PAFAH1B3, DOCK10, NPRL2, HIPK3, JMJD6, MYBPC2, EPHA3, KMO, GPR3, AIF1, KCNQ1, CAPN9, ITGAE, HOXB7, GAK, KIT, FBP1, IL13, G3BP2, MYO9B, GNE, RASGRF1, ITGA1, TCHH, TRAPPC6A, ATXN7, CGGBP1, CXCL2, GRN, EDNRB, BASP1, MMP13, DDIT3, RRS1, GUCY1A2, CD79A, LONRF1, SGCG, GPSM2, SORL1, TGOLN2, SKI, HUWE1, CD58, ZNF529, BCLAF1, EFNA4, GABRP, COL14A1, PPP1R1A, POU3F2, CCN1, PPM1B, NPAS2, PPP2R1B, CXADR, LYPLA2, EMP1, NMNAT2, PIK3R2, HDAC3, TNFRSF11A, NID1, MKI67, ADRA1B, MIA, TSPAN7, CXCL3, CHL1, LIFR, POU4F2, SCN9A, SF1, TAC1, CSDC2, SRRM1, ACP5, NBEAL2, SPP1, PRKCB, HOXB5, TDO2, KHDC4, TTLL1, FCGRT, KLHL20, CCNA1, IFT27, PLIN2, IFI44L, STX5, GRM5, CHIT1, CCDC85B, GFAP, CLDN7, OGFR, MYBL1, MYCBP2, CDC42EP2, MAFF, PFAS, PPM1E, MYH8, SLC5A2, MUC2, GABRA1, SPINK2, MAPKBP1, HK3, ACTN1, SLC17A1, TMPRSS15, JCHAIN, PRSS23, WNT7A, ITGB2, GRIA2, CD300C, GABRA6, ATP10B, MAG, TNFSF8, MSTN, VCAM1, MSLN, SLURP1, TGIF2, NR4A1, KCNS1, ARHGEF17, PENK, LAIR1, S100G, DCC, ARIH2, SELPLG, GPR35, PELP1, KDM5A, WDR46, INPP5D, ADAM8, ADGRB3, FOLR2, TNNC1, CDC45, HOPX, SKAP2, TNFSF11, CTNNB1, TOE1, TSC22D2, CCL8, TAF2, CD180, ILRUN, CDH6, PPIC, RGS2, RSL1D1, VEGFB, NCR2, CORO2A, SLC2A2, PRKAA1, GRK1, CD38, EPHA7, RGS1, MDK, PPIL6, DGKG, KLF4, SAG, GABPA, ESPL1, FAT2, TCEA2, IRF8, MN1, AFP, C1QL1, SLC46A3, BMPR1B, OPCML, LILRA2, RBM6, CKMT2, RTN1, COL13A1, INSM1, TYRP1, TEAD1, TEKT2, FZD2, CD4, TNFAIP6, SEL1L3, CFD, COQ2, IGFBP2, DDX17, MTMR6, GZMB, LRP2, MAN2A1, RHOQ, IRAG2, RRAS2, MMP1, NCF4, THOC2, IER3, TNFRSF17, LRP1, NR0B2, OMD, ARC, HNRNPH1, RUNX3, SYNGR3, BCL2L11, FOLR1, ADAM28, SCD, TLL2, POU4F1, ANK3, PKLR, SRSF4, NAP1L1, DFFB, HMGCS1, PCSK1, CXCL13, CD37, MAGI1, CRISP1, EYA1, LIG4, SFSWAP, ZNF460, RGP1, SPOCK3, ALDH1A1, SLC6A1, VEGFC, MSX1, DSTYK, BCAS1, LARP4, TROAP, GPX1, RPA3, SGCD, ZNF160, SERPINC1, SMG6, PTPRU, SH3BP5, CXCL11, ATF4, KTN1, CLIC5, MAGEC1, GBF1, FASN, EXOSC2, MAP4K1, EGR1, FCN3, EPAS1, GFRA2, SLC22A3, ANK1, CYFIP2, ACTA2, RARRES1, LEF1, ADAM21, TRIM22, BTBD3, MYEF2, SERPINF1, COCH, EFEMP1, PUDP, AASDHPPT, UPF2, RASGRP3, YWHAE, DMWD, BRD1, DNAJC16, DRP2, NCKIPSD, CA7, SEMA3D, ID2, RRAS, DHX38, PRKCI, POP5, MMP7, HES1, PAX5, HSF1, PAQR4, MRPL3, SIX3, CD1C, TNNT1, FRK, PHACTR1, AURKB, FASTKD2, ITGAM, FKTN, LY9, PLA2G5, SYNCRIP, ATP4A, PIM1, PMEL, ACTC1, MOCS3, KCNK3, P2RX1, SLC17A2, AARS1, TSPAN4, CYP2C9, CETP, SMAGP, PTPRN2, MEIS1, IGFBP4, CEP68, GARRE1, PTPRC, ADAMTSL2, MC5R, PTPN7, CROT, ACTL6B, ATP2A1, POM121L2, ROR2, KLF9, DNASE1, CHST15, STMN1, LIPA, PHTF1, ZNF253, HGF, ADCY8, CDKN2A, CKS1B, TTN, SELP, GBX2, CAPN6, SLC17A3, NUP58, REPS2, EMX2, TOB1, CD22, RGS9, TUBA4A, FSTL4, FAM171A1, MMP9, GNGT1, PRELP, E2F1, KCNN4, NNAT, NFKB2, NQO2, LPL, SSPN, SNPH, TRAT1, PTHLH, PTPRT, ADGRB2, LAMB3, TARBP2, CEACAM6, SIAH2, TBC1D8, DNAH3, GNAZ, CDK1, MTHFD2, ZKSCAN8, DHRS1, EN2, VGLL4, ASIP, ZNF165, YTHDC1, PADI2, AUTS2, IL11RA, PTN, LRIG2, PCNX1, CXCL10, LYL1, ABCA3, LFNG, ZIC1, CCNT1, SCN5A, RRAD, PDYN, CELSR2, MAPK8IP3, FGF7, IL1B, ATP2B2, SQSTM1, SPON1, SEC22B, CLEC11A, GCG, SON, CRYBB2, SCN8A, PCOLCE, PDE9A, RGS16, CLIP3, SPDEF, LAMP3, FCER1A, SLC25A36, MMP3, NCAM1, RGS19, OVOL3, HOXB6, RIMS3, SLCO1A2, CBARP, B9D1, GPC4, ADM, EEF1D, SLAMF1, CD33, MS4A2, CDK16, CROCC, HSP90AA1, GPAA1, ARL2, GMFG, HOXC4, ETS1, ALB, LMO2, UCP2, PDE8B, CHKB, STOM, AKR1B1, HSD11B1, REPS1, CASP1, ANGPT1, SLC13A3, MYB, NR4A3, LY96, MGAT4C, COL4A5, NTN3, LY86, TRPM1, FLT4, SLC6A8, GABARAPL2, MCL1, CD300A, PNISR, TLX1, ALOX5AP, KDELR3, IL12B, STEAP1, CYBA, PPFIA3, RPL18, TMX4, CD34, TBL1X, NR2F6, SLC7A5, HTR1E, DUSP2, CSRNP2, MACIR, LSM14A, PRUNE2, DSC1, PRPS2, MYL11, GSN, FOXO3, LCAT, NFKBIA, RABAC1, SOX30, PLCE1, CDKN1A, LCP1, GJB1, RFX2, PNMT, AKAP9, SPRY1, RHOB, PLAAT4, MNDA, TFIP11, STK24, FGD1, GAS1, ANOS1, CUX2, SMR3B, MYL2, GET1, MXD1, GLRB, PPARG, PCYT1A, SYT17, RPL39, PRAF2, TNS2, NFIL3, FUT9, CYBB, CORO1A, CSRP2, OR1E1, AP3B2, EPHA4, NCR3, OLFML1, SRSF6, NDUFB3, ATP5MC1, IL17A, TAF4, PRRG2, TNNC2, CEBPD, MYBL2, TRIL, SIX1, IL10RA, GUCA1A, PBX2, LAPTM5, CRX, SSR4, HIPK2, UBB, KDM2A, SLC39A14, POLR2J, HSD11B2, BRD2, MB, BDKRB1, NUDT1, TGM4, LTC4S, FPR3, FOS, P2RX5, H1-2, SLPI, KCNS3, XDH, KRT15, KL, OAS1, TSPAN3, AOAH, ST8SIA4, LRIT1, KLRD1, NEMF, TXNRD2, PVR, SEC24A, RFX4, PRPF3, VAV1, ATP2C2, CNGA3, HIC1, CDV3, ZNF423, GPX7, RND2, YARS2, P2RY14, IGF1, CALCB, CDH2, DDX3Y, TSPAN2, ACSM1, BTRC, RNFT2, NALF1, RASSF2, PNPLA4, ITGA8, CFI, ETV4, CRTAM, SEMA3C
